Gene lists read by software from the paper's tables and supplementary files (Rummagene). Names were converted to human gene symbols, whatever the organism studied; row order is not kept.

Genes (1931): AAAS, AACS, AARS1, AASDHPPT, ABCA7, ABCF2, ABCF3, ABHD10, ABHD11, ABHD12, ABI1, ABLIM3, ABR, ABRACL, ACAA1, ACAA2, ACAD9, ACADM, ACADVL, ACBD3, ACBD5, ACIN1, ACOT13, ACOT7, ACOT9, ACOX1, ACSL1, ACSL4, ACSL5, ACSS2, ACTBL2, ACTL6A, ACTN1, ACTN4, ACTR1B, ACY1, ADAM9, ADAR, ADGRE5, ADISSP, ADK, ADNP, ADPGK, ADPRS, ADRM1, ADSS2, AFAP1, AFDN, AFG2B, AFG3L2, AGK, AGL, AGPAT5, AGPS, AHNAK, AHNAK2, AHSA1, AIMP2, AJUBA, AK1, AKAP1, AKAP10, AKAP8, AKAP8L, AKR7A2, ALCAM, ALDH16A1, ALDH18A1, ALDH3A2, ALDH7A1, ALDOA, ALYREF, AMOTL2, ANKRD28, ANKS1A, ANLN, ANTXR2, ANXA1, ANXA11, ANXA2, ANXA3, ANXA4, ANXA5, ANXA6, ANXA7, AP1B1, AP1G1, AP1G2, AP1M1, AP1S2, AP2A1, AP2A2, AP2S1, AP3D1, AP3M1, AP3S1, APBB2, API5, APIP, APMAP, APOC3, APOO, APPL1, AQR, ARAP1, ARCN1, ARFGAP2, ARFGEF2, ARFIP1, ARHGAP1, ARHGAP17, ARHGAP18, ARHGAP29, ARHGAP45, ARHGDIA, ARHGDIB, ARHGEF1, ARHGEF18, ARHGEF2, ARHGEF7, ARL6IP5, ARL6IP6, ARL8A, ARL8B, ARMC1, ARMC6, ARMC9, ARPC1B, ARPC3, ARPC5, ARPC5L, ASAP1, ASCC3, ASMTL, ASPSCR1, ATAD1, ATIC, ATL2, ATL3, ATP1B3, ATP2A2, ATP2B1, ATP5F1C, ATP5F1D, ATP5ME, ATP5MG, ATP5MJ, ATP5MK, ATP5PB, ATP5PD, ATP5PO, ATP6V1A, ATP6V1D, ATP6V1E1, ATP6V1F, ATP6V1H, ATXN10, ATXN2L, AXL, B4GALT5, BABAM2, BAG2, BAG3, BAG5, BAIAP2, BAIAP2L1, BAK1, BANF1, BASP1, BAX, BBS1, BCAP29, BCAP31, BCAT2, BCL2L1, BCLAF1, BICD2, BID, BKGD, BLMH, BLOC1S1, BLVRA, BLVRB, BPHL, BPNT1, BRAT1, BRI3BP, BRIX1, BROX, BSG, BST2, BTAF1, BTF3L4, BYSL, BZW1, BZW2, C11orf68, C17orf75, C19orf12, C19orf33, C1QBP, C2CD2L, C2CD5, C8orf33, C8orf82, CAB39, CALR, CAMK1, CAMK2D, CAMK2G, CAND1, CANX, CAPN2, CAPNS1, CAPRIN1, CAPZA1, CAPZA2, CAPZB, CARHSP1, CARM1, CARS1, CAVIN1, CAVIN2, CBX5, CC2D1A, CCAR1, CCDC124, CCDC125, CCDC167, CCDC22, CCDC43, CCDC47, CCDC88C, CCDC93, CCNB1, CD276, CD2AP, CD59, CD63, CD81, CDC42BPB, CDC5L, CDCP1, CDK12, CDK17, CDK5, CDK5RAP3, CDK6, CDK7, CDK9, CDKAL1, CDYL, CELF1, CENPB, CENPV, CEP131, CEP170, CEP170B, CEP55, CERS2, CERT1, CETN3, CFAP20, CGAS, CGGBP1, CHCHD1, CHCHD3, CHD4, CHERP, CHID1, CHLSN, CHMP1A, CHMP2A, CHMP4B, CHMP7, CHORDC1, CHRAC1, CHTOP, CHUK, CHURC1-FNTB, CIAO2A, CIAO2B, CIAPIN1, CIRBP, CISD1, CISD2, CKAP2, CKAP4, CKAP5, CKB, CLASP2, CLDN1, CLGN, CLIC3, CLINT1, CLIP1, CLIP2, CLPP, CLPTM1, CLPTM1L, CLPX, CLTC, CLUH, CMAS, CMBL, CMTM6, CMTR1, CNN2, CNN3, CNOT10, CNOT12, CNOT9, COA3, COASY, COIL, COL1A1, COLGALT1, COMMD10, COMMD2, COMMD4, COMMD5, COMMD7, COMMD8, COMMD9, COMT, COPA, COPB1, COPB2, COPE, COPG1, COPS7A, COPS7B, CORO1B, CORO1C, CORO7-PAM16, COX20, COX6C, COX7A2L, COXFA4L3, CPSF1, CPSF2, CPSF3, CPSF6, CPSF7, CPTP, CRK, CRKL, CRYZ, CSNK2A1, CSNK2A2, CSRP1, CST1, CSTF1, CSTF2, CSTF2T, CSTF3, CTBP1, CTBP2, CTDSPL2, CTNNA2, CTNNAL1, CTNNBL1, CTNND1, CTPS1, CTPS2, CTSA, CTSD, CTSZ, CTTN, CTTNBP2NL, CUL1, CUL2, CUL4A, CUL4B, CUL5, CWF19L1, CXorf38, CYB5B, CYBRD1, CYFIP2, CYRIB, CYSTM1, CZIB, DAB2, DAGLB, DAPK3, DARS1, DARS2, DAZAP1, DBN1, DBNL, DCK, DCPH1, DCTD, DCTN1, DCTN2, DCTN3, DCTN4, DCTN5, DCTN6, DCUN1D1, DCUN1D5, DCXR, DDOST, DDRGK1, DDX1, DDX18, DDX20, DDX23, DDX24, DDX27, DDX39A, DDX41, DDX42, DDX47, DDX50, DDX55, DECR1, DEGS1, DEK, DENND10, DERA, DHCR24, DHCR7, DHFR, DHRS7, DHRS7B, DHX29, DHX30, DHX32, DHX36, DIABLO, DIAPH1, DIAPH2, DIAPH3, DICER1, DIMT1, DIP2B, DKC1, DLAT, DLG1, DLGAP5, DLST, DNAAF5, DNAJB1, DNAJB11, DNAJC1, DNAJC10, DNAJC13, DNAJC2, DNAJC7, DNAJC9, DNMBP, DNMT1, DNPH1, DOCK5, DOCK7, DOCK9, DOLPP1, DOP1B, DPCD, DPM3, DPP9, DPYD, DPYSL2, DRAP1, DSG2, DSP, DUSP12, DUSP23, DUSP3, DUT, DYNC1I2, DYNC1LI1, DYNC1LI2, DYNC2H1, DYNLT1, EBP, ECE1, ECH1, ECHS1, ECI1, ECT2, EDC4, EDF1, EEA1, EEF1A2, EEF1D, EEF1E1, EEFSEC, EFL1, EFTUD2, EHBP1L1, EHD1, EHD4, EIF2AK2, EIF2B1, EIF2B2, EIF2B3, EIF2B4, EIF2B5, EIF2S2, EIF3B, EIF3D, EIF3F, EIF3G, EIF3H, EIF3I, EIF3J, EIF3K, EIF3L, EIF3M, EIF4A3, EIF4B, EIF4E2, EIF4G2, EIF4G3, EIF4H, EIF5, EIF5B, ELAVL1, ELMO1, ELMO2, ELMOD2, ELOB, ELOC, EMC1, EMC2, EMC3, EMC4, EMC6, EMD, EML4, ENAH, ENOPH1, EPB41L2, EPG5, EPHX1, EPM2AIP1, EPN2, EPN3, EPS15L1, EPS8, EPS8L2, ERAP1, ERBB4, ERCC2, ERCC6L, ERGIC1, ERI3, ERLIN1, ERLIN2, ERO1A, ERP44, ESD, ESYT1, ESYT2, ETFB, ETHE1, EWSR1, EXOC6, EXOC8, EXOSC10, EXOSC9, EZR, F11R, FABP5, FADS2, FAF2, FAH, FAM114A1, FAM114A2, FAM120B, FAM162A, FAM3C, FAM91A1, FARSA, FARSB, FBLIM1, FBXL18, FGD6, FH, FHIP2A, FHIP2B, FHL2, FKBP2, FKBP3, FKBP4, FKBP8, FLII, FLNA, FLNC, FMR1, FNBP1, FNDC3B, FNTA, FRG1, FRYL, FSCN1, FTL, FTSJ3, FUBP1, FUBP3, FUT8, FXR1, FXR2, FYCO1, G3BP1, G3BP2, GADD45GIP1, GALE, GALK1, GALNT2, GALNT3, GALNT7, GAMT, GANAB, GAPVD1, GARS1, GART, GATAD2A, GATAD2B, GBE1, GBF1, GBP1, GCLM, GCN1, GEMIN4, GEMIN5, GEMIN7, GET4, GFPT1, GFPT2, GFUS, GGCT, GGT5, GHDC, GID8, GIGYF2, GIPC1, GIPC2, GLB1, GLMN, GLOD4, GLRX, GLRX3, GLYR1, GMFB, GMPPA, GMPPB, GMPS, GNA13, GNAI3, GNAQ, GNB1L, GNB4, GNE, GNG12, GNL3, GNPDA1, GOLGA2, GOLGA3, GOLGA7, GOLPH3, GOLT1B, GOT2, GPHN, GPI, GPN1, GPRC5A, GPX8, GRHPR, GRPEL1, GRSF1, GRWD1, GSDMD, GSDME, GSR, GSS, GSTK1, GSTM2, GSTO1, GSTP1, GSTZ1, GTF2B, GTF3C5, GTPBP1, GTPBP10, H1-0, H1-10, H1-4, H2AC21, HACD3, HACL2, HADHB, HASPIN, HCCS, HCFC1, HDAC2, HDDC2, HDDC3, HDGF, HDHD5, HDLBP, HEATR1, HECTD1, HECTD3, HERC4, HIBADH, HIBCH, HIGD2A, HIKESHI, HINT1, HINT2, HINT3, HIP1R, HK1, HK2, HKDC1, HMGA1, HMGA2, HMGB3, HMGCS1, HMGN1, HMOX2, HNRNPA0, HNRNPA2B1, HNRNPA3, HNRNPAB, HNRNPD, HNRNPDL, HNRNPF, HNRNPH1, HNRNPH2, HNRNPH3, HNRNPL, HNRNPLL, HNRNPR, HNRNPU, HNRNPUL1, HNRNPUL2, HOOK3, HP1BP3, HPRT1, HPS6, HSD17B11, HSD17B12, HSD17B4, HSDL1, HSDL2, HSPA2, HSPA9, HSPB1, HSPBP1, HSPE1, HSPH1, HTATIP2, HTRA2, HUWE1, HYI, HYOU1, IARS2, IDE, IDH3B, IER3IP1, IFI16, IFI35, IFIT1, IFIT2, IFIT3, IFIT5, IFT25, IGF2R, IK, IKBIP, IKBKB, ILF3, IMMT, IMPA1, IMPDH2, INF2, INPP1, INPPL1, IPO11, IPO4, IPO5, IPO7, IQGAP1, IQGAP3, IRF2BP2, IRGQ, ISG15, ISOC1, ISOC2, ITCH, ITGA2, ITGA3, ITGA6, ITGAM, ITGAV, ITGB1, ITGB4, ITGB5, ITPA, ITPR3, IVD, JAGN1, JUP, KARS1, KATNAL2, KCMF1, KCTD12, KDELR1, KDELR2, KDSR, KEAP1, KHDRBS1, KHSRP, KIF11, KIF2C, KIF3B, KIF4A, KIF5A, KIF5C, KIFBP, KLC4, KPNA1, KPNA4, KPNB1, KRT19, KRTCAP2, KYNU, L3HYPDH, LACTB, LAGE3, LAMA5, LAMB3, LAMP1, LAMP2, LAMTOR1, LAMTOR2, LAMTOR3, LAMTOR4, LARP1, LARP4, LARP4B, LARP6, LARP7, LARS1, LAS1L, LASP1, LDHA, LDHB, LEMD2, LETM1, LGALS3, LGALS3BP, LIMA1, LIMCH1, LIN7C, LLPH, LMAN1, LMAN2, LMNA, LMX1B, LNPEP, LNPK, LONP1, LPCAT1, LPP, LRBA, LRCH1, LRCH3, LRRC1, LRRC40, LRRC41, LRRC47, LRRC59, LSS, LTA4H, LTN1, LUC7L2, LUZP1, LXN, LYAR, LYPLAL1, LZTFL1, MACROD1, MACROH2A1, MADD, MAGED2, MAGOHB, MAGT1, MAIP1, MAN2A1, MAN2B1, MAOA, MAP1S, MAP3K20, MAP4, MAP7D1, MAP7D3, MAPK1, MAPK15, MAPK3, MAPRE1, MARK2, MATR3, MBLAC2, MBOAT7, MCAM, MCCC1, MCCC2, MCMBP, MCU, ME2, ME3, MEAK7, MECR, MELTF, MESD, METAP2, METTL26, METTL3, MFN1, MGST3, MICOS13, MIEN1, MINDY4B, MINPP1, MISP, MKI67, MKKS, MLEC, MMAB, MMGT1, MMP14, MMUT, MOB3A, MOB4, MOCOS, MOSPD2, MOV10, MPDU1, MPI, MPRIP, MPST, MROH1, MRPL21, MRPL43, MRPL47, MRPL48, MRPL53, MRPL55, MRPL57, MRPS11, MRPS14, MRPS15, MRPS2, MRPS22, MRPS23, MRPS25, MRPS27, MRPS30, MRPS31, MRPS34, MRPS6, MRPS7, MSN, MSRB3, MSTO1, MTA2, MTCH2, MTDH, MTFP1, MTHFD1, MTHFD1L, MTMR1, MTMR14, MTPAP, MTPN, MTREX, MTX3, MUC16, MVB12A, MVK, MXRA7, MYADM, MYEF2, MYH10, MYH11, MYH14, MYH9, MYL12A, MYL12B, MYL6, MYO18A, MYO1B, MYO9B, MYOF, MZT2B, NACA, NADK2, NADSYN1, NAGK, NAP1L4, NAPG, NASP, NAXE, NBAS, NCAPH, NCBP3, NCDN, NCEH1, NCF2, NCKIPSD, NCLN, NCOA5, NDUFA10, NDUFA13, NDUFA5, NDUFA6, NDUFA8, NDUFA9, NDUFAF2, NDUFAF3, NDUFB1, NDUFB10, NDUFB11, NDUFB3, NDUFB4, NDUFB5, NDUFB9, NDUFC2, NDUFS1, NDUFS2, NDUFS3, NDUFS5, NDUFS7, NDUFS8, NDUFV2, NEB, NECAP2, NEDD1, NEDD4, NEDD4L, NEDD8, NEK7, NELFA, NELFB, NEMF, NES, NFKB2, NGDN, NHERF1, NHLRC2, NIBAN1, NIBAN2, NIF3L1, NIFK, NIN, NIPAL4, NIPSNAP1, NIPSNAP2, NIPSNAP3A, NLN, NME3, NME7, NMNAT1, NMT2, NNMT, NNT, NOA1, NOC2L, NOL10, NOL11, NOL6, NOLC1, NOM1, NONO, NOP53, NPM3, NPTN, NQO2, NRBP1, NSDHL, NSF, NSFL1C, NT5C2, NT5DC1, NTMT1, NTPCR, NUCLEOLIN, NUDC, NUDCD1, NUDCD2, NUDCD3, NUDT16, NUDT16L1, NUDT2, NUDT21, NUDT5, NUMA1, NUP107, NUP153, NUP155, NUP205, NUP210, NUP214, NUP43, NUP54, NUP58, NUP62, NUP88, NUP93, NUSAP1, NXN, OARD1, OCIAD1, OCIAD2, OGA, OGDH, OGFR, OGT, OPA1, ORMDL3, OSBP, OSBPL10, OSBPL11, OSBPL3, OSBPL8, OSBPL9, OSGEP, OSTF1, OTULIN, P3H1, P4HA1, P4HA2, P4HB, PA2G4, PABPC1L, PABPN1, PACS1, PACSIN2, PAFAH1B2, PAFAH1B3, PAICS, PAIP1, PAIP2, PAK2, PAK4, PALLD, PALS1, PANK4, PAPSS1, PAPSS2, PARK7, PARP1, PARVA, PARVB, PATJ, PAXX, PBDC1, PBK, PBRM1, PC, PCBP1, PCIF1, PCK2, PCMT1, PCYOX1L, PCYT2, PDAP1, PDCD10, PDCD4, PDCD5, PDE12, PDE4D, PDE4DIP, PDHA1, PDHB, PDIA4, PDLIM4, PDLIM5, PDLIM7, PDS5B, PDXK, PEA15, PEPD, PES1, PET117, PFAS, PFKL, PFKM, PFKP, PFN1, PFN2, PGLS, PGP, PGRMC1, PGRMC2, PHF6, PHGDH, PHLDA2, PHLDB2, PHLDB3, PHPT1, PHYHD1, PI4K2A, PIGS, PIGT, PIK3R2, PIP4K2C, PITPNA, PITPNB, PKN2, PKP2, PLAT, PLCB3, PLD3, PLEC, PLIN3, PLOD1, PLOD2, PLOD3, PLS1, PLS3, PLXNB2, PMM2, PMVK, PNKP, PNMA2, PNN, PNPT1, PODXL, POFUT1, POGLUT3, POLDIP3, POLE3, POLR1D, POLR2A, POLR2B, POLR2C, POLR2E, POLR2H, POR, PPCS, PPFIBP1, PPIB, PPIH, PPIL1, PPM1F, PPM1G, PPME1, PPP1CC, PPP1R12A, PPP1R13L, PPP1R14B, PPP2R1A, PPP2R1B, PPP2R5B, PPP2R5D, PPP2R5E, PPP3CA, PPP4R2, PPP4R3A, PPP6C, PPP6R3, PPWD1, PRAF2, PRDX1, PRDX2, PRDX3, PRDX4, PRDX6, PREP, PRKAA1, PRKACB, PRKAG1, PRKCD, PRKCSH, PRMT1, PRMT5, PRORP, PRPF40A, PRPF6, PRPF8, PRPSAP1, PRPSAP2, PRRC1, PRRC2C, PRXL2A, PRXL2B, PSIP1, PSMA1, PSMA2, PSMA3, PSMA4, PSMA7, PSMB1, PSMB2, PSMB4, PSMC4, PSMD1, PSMD11, PSMD12, PSMD14, PSMD2, PSMD3, PSMD5, PSMD6, PSMD7, PSMD8, PSMD9, PSME1, PSME2, PSMF1, PSMG3, PSMG4, PSPH, PTCD3, PTGES2, PTGES3, PTGES3L-AARSD1, PTGR1, PTK7, PTMS, PTPMT1, PTPN14, PTPN23, PTPRE, PTRH1, PTRHD1, PUDP, PUF60, PUM3, PURA, PURB, PXK, PXMP2, PXN, PYCR1, PYCR2, PYCR3, PYGB, PYGL, QDPR, QKI, QNG1, QPCTL, QRICH1, RAB11FIP5, RAB12, RAB13, RAB15, RAB17, RAB18, RAB21, RAB23, RAB24, RAB27A, RAB27B, RAB29, RAB2A, RAB2B, RAB30, RAB32, RAB3GAP1, RAB3GAP2, RAB4A, RAB4B, RAB5C, RAB7A, RAB8A, RAB8B, RAB9A, RABGAP1, RABGEF1, RABGGTA, RABGGTB, RABL6, RAC2, RACGAP1, RAD23A, RAD23B, RAI14, RALA, RALB, RANBP1, RANBP3, RANGAP1, RAP1B, RAP1GDS1, RARS1, RASAL2, RAVER1, RBBP4, RBBP5, RBBP7, RBM10, RBM12, RBM12B, RBM22, RBM25, RBM27, RBM28, RBM3, RBM34, RBM47, RBM7, RBMS2, RBMX, RBMXL2, RCC2, RDH11, RDH13, RDX, RECQL, RELCH, REPS1, RETSAT, RGS10, RHEB, RHOA, RHOC, RHOT1, RHOT2, RIC8A, RIGI, RILPL1, RIMOC1, RIPOR1, RMDN1, RMDN3, RNASEH2C, RNF11, RNF123, RNF170, RNF20, RNF214, RNF40, RNPEP, ROCK2, RP2, RPAP1, RPAP3, RPL12, RPL14, RPL21, RPL22, RPL26L1, RPL35, RPL36, RPL6, RPL7L1, RPLP0, RPP14, RPP30, RPRD1A, RPRD1B, RPS19, RPS6KA1, RPS6KA3, RPS9, RRAS, RRM1, RRM2B, RRP1B, RSL1D1, RSL24D1, RSU1, RTCB, RTF2, RTRAF, RUFY1, RUFY2, RUFY3, RWDD4, S100A11, S100A13, S100A16, S100A2, S100A6, SAAL1, SACM1L, SAMD4A, SAMD4B, SAMM50, SAR1B, SARS2, SART1, SART3, SBDS, SBF1, SCAMP1, SCAMP2, SCAMP3, SCAMP4, SCARB2, SCCPDH, SCFD1, SCFD2, SCRN1, SCRN2, SCRN3, SCYL2, SDAD1, SDF2, SDR39U1, SEC11A, SEC23A, SEC23B, SEC23IP, SEC24A, SEC24B, SEC24C, SEC24D, SEC31A, SEC61B, SEL1L, SEPTIN10, SEPTIN11, SEPTIN9, SERBP1, SERPINB6, SERPINB8, SERPINB9, SERPINE1, SETD3, SF3A1, SF3A2, SF3A3, SF3B2, SF3B4, SF3B5, SF3B6, SFXN1, SFXN2, SFXN3, SGPL1, SH3BGRL, SH3BGRL3, SH3GLB1, SH3GLB2, SH3KBP1, SHOC2, SHTN1, SIGMAR1, SIN3A, SKIC8, SLAIN2, SLC1A5, SLC25A1, SLC25A10, SLC25A11, SLC25A13, SLC25A3, SLC25A6, SLC27A4, SLC2A1, SLC30A7, SLC35E1, SLC3A2, SLC44A2, SLC75A1, SLIRP, SLX9, SMARCA4, SMARCA5, SMARCC1, SMARCC2, SMARCD2, SMARCE1, SMCHD1, SMG9, SMNDC1, SMPD4, SMS, SMTN, SMU1, SMURF2, SNAP23, SNAPIN, SND1, SNRNP200, SNRNP40, SNRNP70, SNRPA, SNRPA1, SNRPB2, SNRPC, SNTB1, SNTB2, SNU13, SNX1, SNX12, SNX18, SNX2, SNX24, SNX5, SNX6, SNX8, SORD, SORT1, SOWAHA, SPART, SPATS2L, SPCS3, SPECC1L, SPEN, SPINT2, SPRY2, SPRYD7, SPTAN1, SPTBN1, SQOR, SQSTM1, SRI, SRP19, SRPK1, SRPK2, SRPRA, SRPRB, SRRT, SRSF7, SRSF9, SSB, SSBP1, SSR3, SSR4, STAG2, STAMBPL1, STAT1, STAU1, STIM1, STIP1, STK10, STK38, STK39, STMN1, STMN2, STRAP, STRN3, STT3A, STT3B, STX10, STX12, STX16, STX3, STX4, STX5, STX6, STX7, STX8, STXBP2, STXBP3, SUCLA2, SUCLG1, SUCLG2, SUGT1, SUMF2, SUPT16H, SURF4, SVIL, SVIP, SWAP70, SYAP1, SYNGR2, SYNJ2BP, SYPL1, TACSTD2, TAGLN2, TAOK1, TAOK3, TARS1, TARS2, TBC1D10B, TBC1D15, TBC1D17, TBC1D2, TBC1D4, TBC1D9B, TBCA, TBCB, TBK1, TBL2, TBL3, TCEA1, TCERG1, TECR, TELO2, TFB1M, TFRC, TGFB1I1, TGM2, THEM6, THOC2, THOC5, THOC6, THOC7, THOP1, THRAP3, TIAL1, TIGAR, TIPRL, TJAP1, TJP1, TJP2, TKFC, TLE5, TM9SF3, TMA16, TMBIM1, TMCO1, TMED1, TMED10, TMED2, TMED4, TMED5, TMED9, TMEM109, TMEM11, TMEM126A, TMEM14C, TMEM167A, TMEM205, TMEM214, TMEM223, TMEM256, TMEM33, TMEM41B, TMEM43, TMEM65, TMEM70, TMEM97, TMOD3, TMTC3, TMX1, TMX2, TMX3, TMX4, TNFAIP2, TNFAIP8, TNFRSF10B, TNPO2, TNPO3, TNS3, TOE1, TOLLIP, TOM1L2, TOMM20, TOMM34, TOMM70, TOR1A, TOR1AIP1, TOR1AIP2, TOX4, TP53RK, TPBG, TPD52L2, TPM3, TPM4, TPP2, TPX2, TRA2A, TRADD, TRAPPC4, TRAPPC5, TRAPPC6B, TRIM25, TRIM28, TRIM32, TRIM47, TRIM56, TRIO, TRIOBP, TRIP11, TRIP12, TRIP13, TRIP4, TRIQK, TRIR, TRMT10C, TRMT112, TRNT1, TRPT1, TSC22D1, TSLIG3A, TSLIG3B, TSPO, TST, TTC27, TTC38, TTC9C, TTI1, TTLL12, TTN, TUBA1C, TUBAL3, TUBB2B, TUBB6, TUBGCP3, TUT1, TXLNA, TXLNG, TXNDC17, TXNDC9, TXNL1, TXNRD1, TYMP, TYMS, U2AF1, U2AF2, U2SURP, UACA, UAP1L1, UBAP2L, UBE2C, UBE2O, UBE2S, UBE2T, UBE3A, UBE3C, UBE4A, UBLCP1, UBQLN1, UBQLN2, UBR4, UBXN1, UBXN4, UBXN7, UCHL3, UCHL5, UCKL1, UFL1, UMPS, UNC13D, UQCC1, UQCC3, UQCR10, UQCRB, UQCRC1, UQCRC2, UQCRFS1, UQCRQ, UROD, USP15, USP24, USP39, USP47, USP5, UTP14A, UXT, VAMP3, VAMP4, VAMP7, VAMP8, VAPA, VAPB, VASP, VAV2, VCL, VDAC2, VDAC3, VIM, VKORC1, VKORC1L1, VMA12, VMP1, VPS33A, VPS37A, VPS37B, VRK1, VTI1A, WARS1, WASF2, WASL, WBP2, WDR1, WDR12, WDR18, WDR26, WDR3, WDR43, WDR44, WDR45, WDR82, WFS1, WRNIP1, XPNPEP1, XPO4, XPO5, XPO6, XPO7, XPOT, XRCC6, XRN2, XTBD1, YARS1, YARS2, YBX1, YBX3, YIPF4, YLPM1, YME1L1, YRDC, YTHDC1, YTHDC2, YTHDF1, YTHDF2, YTHDF3, YWHAB, YWHAH, YWHAQ, YWHAZ, ZC3H11A, ZC3H18, ZC3HAV1, ZFAND1, ZFPL1, ZFR, ZNF185, ZNF292, ZNF326, ZNF593, ZNF598, ZNF622, ZNRD2, ZW10, ZWILCH, ZYX
Column: mmc9.xlsx-A-ENSG
Caption: 2A, revealing the relative distribution of 3,334 proteins from two reciprocally labeled SILAC experiments (**Data S1**)  Data S1. Proteomics, Transcriptomics, and Local Translation Rate Analysis Datasets, Related to Figure 2(A) SILAC protein ratios between protrusion and cell body fractions from two reciprocally labelled experiments.(B) Perseus output for 1D annotation enrichment analysis of protein distributions from (A) (Benjamini-Hochberg false detection rate [FDR] = 0.02). Blue, actin cytoskeleton-related categories; green, RNA binding/ribosomal protein categories.(C) RNA-seq fragment per kilobase of transcript per million (FPKM) ratios between protrusion and cell body fractions from two replicate experiments.(D) Pulsed SILAC (H/M) ratios between protrusion and cell body fractions from two reciprocally pulse-labelled experiments.(E) Perseus output for 2D annotation enrichment analysis of protein versus translation rate distributions between protrusions and the cell body (Benjamini-Hochberg FDR = 0.02). Blue, actin cytoskeleton-related categories; green, RNA binding/ribosomal protein categories; red, all organelle-related protein categories

Genes (942): AARS1, ABRACL, ACLY, ACO1, ACTBL2, ACTN4, ACTR1A, ACTR2, ADD1, ADH5, ADSL, AHCY, AHNAK2, AHR, AIMP1, AK2, AKAP1, AKAP9, ALCAM, ALKBH4, ANKRD1, ANKS1A, ANTXR2, ANXA1, ANXA11, ANXA2, ANXA3, ANXA4, ANXA5, ANXA6, ANXA7, AP1S1, AP2A1, AP2B1, AP2S1, API5, APLP2, APMAP, ARCN1, ARF4, ARF6, ARHGAP1, ARHGAP29, ARHGDIA, ARID2, ARL2, ARL6IP1, ARMC9, ARPC2, ARPC3, ARPC5, ARPC5L, ASF1B, ASNS, ATL3, ATP1B1, ATP1B3, ATP5F1A, ATP5F1B, ATP5F1C, ATP5ME, ATP5MF, ATP5MG, ATP5MK, ATP5PB, ATP5PD, ATP6V1A, ATXN10, AURKA, AXL, B2M, BAG2, BAG3, BAIAP2L1, BANF1, BASP1, BAX, BCAP31, BCAS2, BIN3, BLM, BLMH, BLVRA, BLVRB, BNIP3, BRK1, BSG, BTF3, BUB3, BYSL, C12orf57, C1QBP, C8orf33, CACYBP, CALR, CANX, CAP1, CAPG, CAPRIN1, CAPZA1, CAVIN1, CAVIN2, CAVIN3, CBR1, CBX3, CCDC124, CCN1, CCNB1, CCNB2, CCT2, CCT3, CCT4, CCT5, CCT6A, CCT7, CCT8, CD151, CD44, CD55, CD59, CD81, CD9, CDC123, CDC20, CDC42EP3, CDO1, CENPF, CERS2, CFL1, CHCHD2, CHD6, CHKA, CHMP7, CIAO2B, CIAPIN1, CIB1, CISD1, CISD2, CKAP2, CKAP4, CKAP5, CKS1B, CKS2, CLDN4, CLIC3, CLINT1, CLPTM1, CLTA, CLTC, CMBL, CMPK1, CNBP, CNN2, CNN3, CNOT8, COG5, COPA, COPB1, COPG1, COPS3, COPS7A, COPS7B, COPS8, COPZ1, CORO1B, COTL1, COX4I1, COX5B, COX6C, COX7A2L, COXFA4, COXFA4L3, CPNE1, CPT1A, CRYZ, CS, CSE1L, CSNK2A1, CSTB, CTNNA1, CTNNA2, CTNNAL1, CTNNB1, CYB5A, CYB5B, CYB5R3, CYC1, CYCS, CYP51A1, CYRIB, CYSTM1, DAD1, DARS1, DBN1, DCAF7, DCTN1, DDA1, DDAH1, DDB1, DDOST, DDRGK1, DDX5, DDX6, DEGS1, DENR, DERA, DHCR7, DHPS, DHX15, DHX30, DHX9, DLD, DLG1, DLGAP4, DNAJA1, DNAJC7, DNAJC9, DNMT1, DNPH1, DOCK11, DPM1, DPM3, DPP3, DPYSL2, DRAP1, DRG1, DST, DSTN, DTD1, DUSP3, DYNC1H1, DYNC1I2, DYNC1LI1, DYNLL1, DYNLT1, EBP, ECD, EEF1A1, EEF1B2, EEF1D, EEF1E1, EEF1G, EEF2, EHBP1L1, EHD1, EHD2, EIF1, EIF2A, EIF2S1, EIF2S2, EIF3A, EIF3B, EIF3E, EIF3F, EIF3G, EIF3H, EIF3I, EIF3L, EIF3M, EIF4B, EIF4G1, EIF4G2, EIF4H, EIF5, EIF6, ELAVL1, ELOB, ELOC, EMC2, EMC3, EMC6, ENO1, EPHA2, EPM2AIP1, EPRS1, EPS8L2, ERBIN, ERH, ERLIN1, ERLIN2, ERP29, ESAM, ESYT1, ETF1, EXOSC3, EXOSC4, EZR, F11R, F3, FADS1, FADS2, FAM162A, FAM3C, FARSA, FASN, FAT1, FBXW11, FDPS, FGD1, FHL2, FKBP3, FKBP4, FKBP8, FLII, FLNA, FLNB, FLNC, FRMD6, FTH1, FTL, FUBP1, FUNDC1, FUS, FXR1, G3BP1, G3BP2, G6PD, GABARAPL2, GALNT2, GANAB, GCLM, GCN1, GDI2, GFPT1, GFUS, GIPC2, GLRX, GLRX3, GLRX5, GLTP, GNAI1, GNB1, GNE, GNG12, GNPDA1, GOLGA7, GOLPH3, GPI, GPRC5A, GRSF1, GSTO1, GSTP1, H1-10, HBEGF, HDAC1, HECTD1, HGS, HIGD2A, HINT1, HK1, HM13, HMGA1, HNRNPA0, HNRNPAB, HNRNPC, HNRNPD, HNRNPH3, HNRNPK, HNRNPR, HRAS, HSD17B11, HSD17B12, HSP90AA1, HSP90AB1, HSP90B1, HSPA4, HSPA5, HSPA9, HSPB1, HSPBP1, HSPD1, HSPE1, HTATIP2, HTT, IAH1, IARS1, IDH1, IFI16, IFIT3, IFIT5, IGFBP7, IL18, ILF2, ILK, IMMT, IMPDH2, INCENP, INF2, IPO4, IPO7, IQGAP3, ISCA2, ISG15, ITGA2, ITGA3, ITGA6, ITGB1, JAK1, JUP, KHDRBS1, KHSRP, KIF11, KPNA4, KPNB1, KRT18, LAMA5, LAMB3, LAMC1, LAMTOR1, LAMTOR4, LASP1, LDHA, LDLR, LGALS1, LGALS3, LGALS3BP, LIMCH1, LMNA, LMNB1, LMO7, LNPEP, LONP1, LRPPRC, LRRC59, LRRFIP1, LTA4H, MACF1, MAD2L1, MAGED1, MAGI1, MALSU1, MAP2K2, MAP2K3, MAP4, MAP7D1, MAPK14, MAT2B, MBOAT7, MCM5, MCM7, MDH1, MDH2, MDK, MED11, MED31, MGST1, MGST3, MKI67, MLF2, MOB1A, MPC2, MPRIP, MRPL13, MRPL14, MRPL22, MRPL33, MRPL41, MRPL54, MRPS14, MRPS7, MSN, MTHFD1, MVB12A, MVP, MYADM, MYL12A, MYL6, MYL9, MYO1C, MYOF, NAA50, NACA, NAP1L1, NBR1, NCAPD2, NCAPG, NDFIP1, NDRG1, NDUFA2, NDUFA6, NDUFB11, NDUFS6, NDUFS8, NEB, NEDD8, NFKBIA, NHERF2, NHP2, NIBAN2, NMD3, NNMT, NOL11, NOP16, NPM1, NRP1, NSUN2, NT5DC2, NT5E, NUCLEOLIN, NUDT21, NUP88, NUSAP1, NXN, OAT, OCIAD1, OGFR, OGFRL1, ORMDL1, ORMDL3, OSTC, OTUB1, P3H1, P4HB, PA2G4, PAFAH1B2, PAFAH1B3, PAICS, PAM16, PARK7, PARP1, PARP4, PBK, PCBD1, PCBP1, PCBP2, PCLAF, PCLO, PCMT1, PCNA, PDCD10, PDCD6IP, PDIA3, PDIA6, PDLIM1, PDLIM5, PEA15, PEBP1, PET117, PEX19, PFDN2, PFKP, PFN1, PFN2, PGD, PGLS, PGM1, PGM3, PGRMC2, PHB2, PHGDH, PHLDA2, PHPT1, PLAAT3, PLEC, PLIN3, PLP2, PLS1, PNKD, PNO1, PNP, PNPLA2, POLE3, POLR1D, POLR2B, POLR2E, POLR2H, POMP, PPA1, PPDPF, PPIB, PPIH, PPME1, PPP1CA, PPP1CB, PPP1CC, PPP2CB, PPP2R1A, PPP2R1B, PPP6C, PRDX1, PRDX2, PRDX3, PRDX4, PRDX5, PRDX6, PRKAB1, PRKAG1, PRKAR1A, PRKDC, PRNP, PRPF19, PRPF8, PRRC2C, PRSS23, PSAP, PSAT1, PSMA1, PSMA2, PSMA3, PSMA5, PSMA6, PSMB1, PSMB2, PSMB4, PSMB5, PSMB6, PSMB7, PSMC1, PSMC2, PSMC4, PSMC5, PSMC6, PSMD1, PSMD11, PSMD13, PSMD2, PSMD3, PSMD6, PSMD7, PSMD8, PSME1, PSME2, PSMF1, PTBP1, PTGES, PTGES3, PTMA, PTP4A1, PTPA, PTPN14, PTRH2, PTRHD1, PUF60, PVR, PXN, QARS1, RAB11B, RAB14, RAB1B, RAB21, RAB32, RAB34, RAB3D, RAB5A, RAB5B, RAB6A, RAB7A, RAB8A, RAB8B, RABAC1, RACK1, RALB, RALY, RAN, RANGAP1, RAP1B, RAP1GDS1, RB1, RBBP7, RBIS, RBM3, RBX1, RDH11, REEP5, RELL1, RFC2, RFC3, RFC5, RHOA, RHOF, RHOG, RNH1, RNPEP, RPL10A, RPL11, RPL12, RPL13, RPL13A, RPL14, RPL15, RPL17-C18orf32, RPL18, RPL19, RPL21, RPL22, RPL23, RPL23A, RPL24, RPL26, RPL27, RPL27A, RPL28, RPL29, RPL30, RPL31, RPL34, RPL35, RPL35A, RPL36, RPL37A, RPL38, RPL4, RPL5, RPL6, RPL7, RPL7A, RPL8, RPL9, RPLP0, RPLP2, RPN1, RPS10, RPS11, RPS12, RPS13, RPS14, RPS15, RPS15A, RPS16, RPS19, RPS2, RPS20, RPS21, RPS23, RPS24, RPS25, RPS26, RPS28, RPS29, RPS3, RPS3A, RPS5, RPS6, RPS7, RPS8, RPS9, RRAS, RRAS2, RRM2, RTL8A, RTN3, RTN4, RTRAF, S100A10, S100A11, S100A16, S100A4, S100A6, SAR1A, SARNP, SARS2, SBDS, SCAMP3, SDC4, SDCBP, SDHA, SDHB, SEC23B, SEC61B, SEPTIN11, SEPTIN2, SEPTIN9, SERBP1, SERPINB6, SERPINB9, SERPINE1, SERPINH1, SET, SF1, SF3B1, SF3B2, SF3B5, SF3B6, SFN, SFXN3, SH3BGRL3, SH3KBP1, SHMT2, SKP1, SLC16A3, SLC1A5, SLC25A11, SLC25A3, SLC25A6, SLC27A4, SLC29A1, SLC3A2, SLC7A5, SLIRP, SMC1A, SMG1, SNAP23, SNAPIN, SNRNP200, SNRNP70, SNRPB2, SNRPD1, SNRPD2, SNRPD3, SNRPF, SNRPG, SNU13, SNX3, SPATS2L, SPINT2, SPR, SPTAN1, SQSTM1, SRP14, SRP68, SRP9, SRPRB, SRSF1, SRSF3, SRSF5, SRSF9, SSB, SSBP1, SSR3, SSR4, SSRP1, ST13, STAM, STAT3, STAU1, STIP1, STOML2, STXBP2, SUB1, SUGT1, SVIP, SYF2, SYNCRIP, SYNE1, SYNGR2, TALDO1, TBC1D5, TBCB, TCP1, TECR, TFRC, TGFB1I1, TGM2, TIMM13, TIPRL, TKT, TMCO1, TMED10, TMED2, TMEM109, TMEM14C, TMEM33, TMEM41B, TMPO, TMX1, TNFAIP2, TNFAIP8, TNFRSF12A, TOMM20, TOMM40, TOP2A, TOR1AIP2, TPD52L2, TPI1, TPM3, TPM4, TPR, TPT1, TRAPPC1, TRIM23, TRIM25, TRIM28, TRIQK, TRMT112, TSC22D1, TSN, TSNAX, TTN, TUBA4A, TUBB2B, TUT4, TXN, TXNDC17, TXNDC9, TYMS, UAP1, UBA1, UBA6, UBAP2L, UBE2B, UBE2C, UBE2J2, UBE2L3, UBE2M, UBE2S, UBQLN2, UBR4, UBXN1, UCHL3, UCK2, UCKL1, UGDH, UNC13D, UNC45A, UNC5CL, UPF1, UQCRQ, URM1, UROD, USP37, VAMP2, VAMP8, VAPA, VAPB, VAT1, VCL, VCP, VDAC1, VDAC2, VKORC1, VPS13C, VPS25, VPS26A, VPS28, VPS29, VPS35, WARS1, WDR1, XRCC5, XRCC6, YARS1, YBX3, YRDC, YTHDF2, YWHAB, YWHAE, YWHAG, YWHAH, YWHAQ, YWHAZ, ZFP36L1, ZFR
Column: mmc9.xlsx-D-ENSG

Genes (961): AARS1, ABCF1, ABRACL, ACLY, ACO1, ACTBL2, ACTN4, ACTR1A, ACTR2, ADD1, ADH5, ADSL, AHCY, AHNAK2, AHR, AIMP1, AK2, AKAP1, AKAP9, ALCAM, ALKBH4, ANKRD1, ANKS1A, ANTXR2, ANXA1, ANXA11, ANXA3, ANXA4, ANXA5, ANXA6, ANXA7, AP1S1, AP2A1, AP2B1, AP2S1, API5, APLP2, APMAP, ARCN1, ARF4, ARF6, ARHGAP1, ARHGAP29, ARHGDIA, ARID2, ARL2, ARL6IP1, ARMC9, ARPC2, ARPC3, ARPC4, ARPC5, ARPC5L, ASF1B, ASNS, ATL3, ATP1B1, ATP1B3, ATP5F1A, ATP5F1B, ATP5F1C, ATP5ME, ATP5MF, ATP5MG, ATP5MK, ATP5PB, ATP5PD, ATP6V1A, ATXN10, AURKA, AXL, B2M, BAG2, BAG3, BAG6, BAIAP2L1, BANF1, BASP1, BAX, BCAP31, BCAS2, BIN3, BLM, BLMH, BLVRA, BLVRB, BNIP3, BOLA2, BRK1, BSG, BTF3, BUB3, BYSL, C12orf57, C1QBP, C8orf33, CACYBP, CALM1, CALR, CANX, CAP1, CAPG, CAPRIN1, CAPZA1, CAVIN1, CAVIN2, CAVIN3, CBR1, CBX3, CCDC124, CCN1, CCNB1, CCNB2, CCT2, CCT3, CCT4, CCT5, CCT6A, CCT7, CCT8, CD151, CD44, CD55, CD59, CD81, CD9, CDC123, CDC20, CDC42EP3, CDCA3, CDO1, CENPF, CERS2, CFL1, CHD6, CHKA, CHMP7, CIAO2B, CIAPIN1, CIB1, CISD1, CISD2, CKAP2, CKAP4, CKAP5, CKS1B, CKS2, CLDN4, CLIC1, CLIC3, CLINT1, CLPTM1, CLTA, CLTC, CMBL, CMPK1, CNBP, CNN2, CNN3, CNOT8, COG5, COMMD4, COPA, COPB1, COPG1, COPS3, COPS7A, COPS7B, COPS8, COPZ1, CORO1B, COTL1, COX4I1, COX5B, COX6A1, COX6C, COX7A2L, COXFA4, COXFA4L3, CPNE1, CPT1A, CRYZ, CS, CSE1L, CSNK2A1, CSTB, CTNNA1, CTNNA2, CTNNAL1, CTNNB1, CTSD, CUTA, CYB5A, CYB5B, CYB5R3, CYC1, CYCS, CYP51A1, CYRIB, CYSTM1, DAD1, DARS1, DBN1, DCAF7, DCTN1, DDA1, DDAH1, DDB1, DDOST, DDRGK1, DDX5, DDX6, DEGS1, DENR, DERA, DHCR7, DHPS, DHX15, DHX30, DHX9, DLD, DLG1, DLGAP4, DNAJA1, DNAJC7, DNAJC9, DNMT1, DNPH1, DOCK11, DPM1, DPM3, DPP3, DPYSL2, DRAP1, DRG1, DST, DSTN, DTD1, DUSP14, DUSP3, DYNC1H1, DYNC1I2, DYNC1LI1, DYNLL1, DYNLL2, DYNLT1, EBP, ECD, EEF1B2, EEF1D, EEF1E1, EEF1G, EEF2, EHBP1L1, EHD1, EHD2, EIF1, EIF2A, EIF2S1, EIF2S2, EIF3A, EIF3B, EIF3E, EIF3F, EIF3G, EIF3H, EIF3I, EIF3L, EIF3M, EIF4B, EIF4G1, EIF4G2, EIF4H, EIF5, EIF6, ELAVL1, ELOB, ELOC, EMC2, EMC3, EMC6, EMG1, ENO1, EPHA2, EPM2AIP1, EPRS1, EPS8L2, ERBIN, ERH, ERLIN1, ERLIN2, ERP29, ESAM, ESYT1, ETF1, EXOSC3, EXOSC4, EZR, F11R, F3, FADS1, FADS2, FAM162A, FAM3C, FARSA, FASN, FAT1, FBXW11, FDPS, FGD1, FHL2, FKBP1A, FKBP3, FKBP4, FKBP8, FLII, FLNA, FLNB, FLNC, FLOT1, FRMD6, FTH1, FTL, FUBP1, FUNDC1, FUS, FXR1, G3BP1, G3BP2, G6PD, GABARAPL2, GALNT2, GANAB, GCLM, GCN1, GDI2, GFPT1, GFUS, GIPC2, GLRX, GLRX3, GLRX5, GLTP, GNAI1, GNB1, GNE, GNG12, GNPDA1, GOLGA7, GOLPH3, GPI, GPRC5A, GRSF1, GSTO1, GSTP1, H1-10, H3C1, H4C1, HBEGF, HDAC1, HECTD1, HGS, HIGD2A, HINT1, HK1, HM13, HMGA1, HNRNPA0, HNRNPAB, HNRNPC, HNRNPD, HNRNPH3, HNRNPK, HNRNPR, HRAS, HSD17B11, HSD17B12, HSPA1A, HSPA4, HSPA5, HSPA9, HSPB1, HSPBP1, HSPD1, HSPE1, HTATIP2, HTT, IAH1, IARS1, IDH1, IFI16, IFIT3, IFIT5, IGFBP7, IL18, ILF2, ILK, IMMT, IMPDH2, INCENP, INF2, IPO4, IPO7, IQGAP3, ISCA2, ISG15, ITGA2, ITGA3, ITGA6, ITGB1, JAK1, JUP, KHDRBS1, KHSRP, KIF11, KPNA2, KPNA4, KPNB1, KRT18, LAMA5, LAMB3, LAMC1, LAMTOR1, LAMTOR4, LASP1, LDHA, LDLR, LGALS1, LGALS3, LGALS3BP, LIMCH1, LMNA, LMNB1, LMO7, LNPEP, LONP1, LRPPRC, LRRC59, LRRFIP1, LTA4H, MACF1, MAD2L1, MAGED1, MAGI1, MALSU1, MAP2K2, MAP2K3, MAP4, MAP7D1, MAPK14, MARCKS, MAT2B, MBOAT7, MCM5, MCM7, MDH1, MDH2, MDK, MED11, MED31, MGST1, MGST3, MICAL2, MKI67, MLF2, MOB1A, MPC2, MPRIP, MRPL13, MRPL14, MRPL22, MRPL33, MRPL41, MRPL54, MRPS14, MRPS7, MSN, MT-ATP6, MT-CO2, MTHFD1, MVB12A, MVP, MYADM, MYL12A, MYL6, MYL9, MYO1C, MYOF, NAA50, NAMPT, NAP1L1, NBR1, NCAPD2, NCAPG, NDFIP1, NDRG1, NDUFA2, NDUFA6, NDUFB11, NDUFS6, NDUFS8, NEB, NEDD8, NFKBIA, NHERF2, NHP2, NIBAN2, NMD3, NNMT, NOL11, NOP16, NPM1, NRP1, NSUN2, NT5DC2, NT5E, NUCLEOLIN, NUDT21, NUP188, NUP88, NUSAP1, NXN, OAT, OCIAD1, OGFR, OGFRL1, ORMDL1, ORMDL3, OSTC, OTUB1, P3H1, P4HB, PA2G4, PAFAH1B2, PAFAH1B3, PAICS, PAM16, PARK7, PARP1, PARP4, PBK, PCBD1, PCBP1, PCBP2, PCLAF, PCLO, PCMT1, PCNA, PDCD10, PDCD6IP, PDIA3, PDIA6, PDLIM1, PDLIM5, PEA15, PEBP1, PEX19, PFDN2, PFKP, PFN1, PFN2, PGD, PGLS, PGM1, PGM3, PGRMC2, PHB2, PHGDH, PHLDA2, PHPT1, PLAAT3, PLEC, PLIN3, PLP2, PLS1, PNKD, PNO1, PNP, PNPLA2, POLE3, POLR1D, POLR2B, POLR2E, POLR2H, POMP, PPA1, PPDPF, PPIB, PPIH, PPME1, PPP1CA, PPP1CB, PPP1CC, PPP2CB, PPP2R1A, PPP2R1B, PPP6C, PRDX1, PRDX2, PRDX3, PRDX4, PRDX5, PRDX6, PRIM2, PRKAB1, PRKAG1, PRKAR1A, PRKDC, PRNP, PRPF19, PRPF8, PRRC2C, PRSS23, PSAP, PSAT1, PSMA1, PSMA2, PSMA3, PSMA5, PSMA6, PSMB1, PSMB2, PSMB3, PSMB4, PSMB5, PSMB6, PSMB7, PSMB8, PSMC1, PSMC2, PSMC4, PSMC5, PSMC6, PSMD1, PSMD11, PSMD13, PSMD2, PSMD3, PSMD6, PSMD7, PSMD8, PSME1, PSME2, PSMF1, PTBP1, PTGES, PTGES3, PTMA, PTP4A1, PTPA, PTPN14, PTRH2, PTRHD1, PUF60, PVR, PXN, RAB11B, RAB14, RAB21, RAB32, RAB34, RAB3D, RAB5A, RAB5B, RAB6A, RAB7A, RAB8A, RAB8B, RABAC1, RACK1, RALB, RALY, RAN, RANGAP1, RAP1B, RAP1GDS1, RB1, RBBP7, RBIS, RBM3, RBX1, RDH11, REEP5, RELL1, RFC2, RFC3, RFC5, RHOA, RHOF, RHOG, RNF115, RNH1, RNPEP, RPL10A, RPL11, RPL12, RPL13, RPL13A, RPL14, RPL15, RPL17, RPL18, RPL19, RPL21, RPL22, RPL23, RPL23A, RPL24, RPL26, RPL27, RPL27A, RPL28, RPL29, RPL30, RPL31, RPL34, RPL35, RPL35A, RPL36, RPL38, RPL4, RPL5, RPL6, RPL7, RPL7A, RPL8, RPL9, RPLP2, RPN1, RPS11, RPS12, RPS13, RPS14, RPS15, RPS15A, RPS16, RPS18, RPS19, RPS2, RPS20, RPS21, RPS23, RPS24, RPS25, RPS28, RPS29, RPS3, RPS3A, RPS5, RPS6, RPS7, RPS8, RPS9, RPSA, RRAS, RRAS2, RRM2, RTL8A, RTN3, RTN4, RTRAF, S100A10, S100A11, S100A16, S100A4, S100A6, SAR1A, SARNP, SBDS, SCAMP3, SDC4, SDCBP, SDHA, SDHB, SEC22B, SEC23B, SEC61B, SERBP1, SERPINB6, SERPINB9, SERPINE1, SERPINH1, SET, SF1, SF3B1, SF3B2, SF3B5, SF3B6, SFN, SFXN3, SH3BGRL3, SH3KBP1, SHMT2, SKP1, SLC16A3, SLC1A5, SLC25A11, SLC25A3, SLC25A6, SLC27A4, SLC29A1, SLC3A2, SLC7A5, SLIRP, SMC1A, SMG1, SNAP23, SNAPIN, SNRNP200, SNRNP70, SNRPB2, SNRPD1, SNRPD2, SNRPD3, SNRPE, SNRPF, SNRPG, SNU13, SNX3, SPATS2L, SPINT2, SPR, SPTAN1, SQSTM1, SRP14, SRP68, SRP9, SRPRB, SRSF1, SRSF3, SRSF5, SRSF9, SRXN1, SSB, SSBP1, SSR3, SSR4, SSRP1, STAM, STAT3, STAU1, STIP1, STOML2, STXBP2, SUB1, SUGT1, SVIP, SYF2, SYNCRIP, SYNE1, SYNGR2, TALDO1, TBC1D5, TBCB, TCP1, TECR, TFRC, TGFB1I1, TGM2, TIMM13, TIPRL, TKT, TMCO1, TMED10, TMED2, TMEM109, TMEM14C, TMEM33, TMEM41B, TMPO, TMX1, TNFAIP2, TNFAIP8, TNFRSF12A, TOMM20, TOMM40, TOP2A, TOR1AIP2, TPD52L2, TPI1, TPM3, TPM4, TPR, TPT1, TRAPPC1, TRIM23, TRIM25, TRIM28, TRIQK, TRMT112, TSC22D1, TSN, TSNAX, TTN, TUBA4A, TUBB, TUBB2B, TUT4, TXN, TXNDC17, TXNDC9, TYMS, UAP1, UBA1, UBA6, UBAP2L, UBE2B, UBE2C, UBE2J2, UBE2L3, UBE2M, UBE2S, UBQLN2, UBR4, UBXN1, UCHL3, UCK2, UCKL1, UGDH, UNC13D, UNC45A, UNC5CL, UPF1, UQCRQ, URM1, UROD, USP37, VAMP2, VAMP8, VAPA, VAPB, VARS1, VAT1, VCL, VCP, VDAC1, VDAC2, VKORC1, VPS13C, VPS25, VPS26A, VPS28, VPS29, VPS35, WARS1, WDR1, XAGE1A, XRCC5, XRCC6, YARS1, YBX3, YRDC, YTHDF2, YWHAB, YWHAE, YWHAG, YWHAH, YWHAQ, YWHAZ, ZFP36L1, ZFR
Column: mmc9.xlsx-D-Gene_name

Paper: PMC4643311
